Paper: PMC11718007
Source: Rummagene, which extracts columns of genes from supplementary tables. Genes are given as human symbols even where the study used another organism, and not in the table's order.

Column: 42003_2025_7452_MOESM2_ESM.pdf-2-ASPH
Genes (13): CKAP4, DDX6, G6PD, GPI, HNRNPLL, LDHA, LRRC59, MATR3, MDH2, PLK1, PTBP3, SND1, TRA2B

Column: 42003_2025_7452_MOESM6_ESM.xlsx-Figure_S2-Unnamed_1
Genes (246): ACADVL, ACLY, ACOT9, ACTB, ACTR3, AKR1B1, AKR1B10, AKR1C3, ALDH3A1, ALDH3A2, ALDOC, ALYREF, ANXA2, APEX1, ARF3, ARF4, ARPC1B, ASPH, ATIC, ATP5F1A, ATXN2, ATXN2L, BAIAP2, BAIAP2L1, BAZ1B, BCLAF1, BLVRB, BMS1, CAPZA1, CBR1, CCT4, CCT8, CDC5L, CEBPZ, CELF1, CFL1, CKAP4, CLASP2, CNTN1, CPSF1, CRYZ, CS, CSDE1, CTNND1, CTSD, CWF19L1, CYP24A1, DDX17, DDX50, DDX6, DHX15, DIMT1, DNAJB1, DRG1, EEF2, EHHADH, EIF2S1, EIF2S3, EIF4A1, EIF4G1, EXOSC8, EXOSC9, FAM50A, FAU, FBL, FIP1L1, FKBP3, FLNA, FLNB, FXR1, G6PD, GAPDH, GEMIN5, GPI, GSTP1, GTF2F1, H1-0, H1-2, H2AZ2, H2BC11, H2BC12, HMGB1, HMGB3, HNRNPF, HNRNPLL, HNRNPUL1, HSP90AA1, HSPA2, HSPB1, HSPD1, IQGAP1, KPNA2, LARP1, LASP1, LDHA, LMNA, LRRC59, LSM12, LSM14A, MARK2, MATR3, MBNL1, MDH2, MISP, MSH6, MTDH, MVP, MYH10, MYO1B, NME1, NME1-NME2, NME4, NONO, NOP16, NPM1, NUCLEOLIN, NUSAP1, NXF1, P4HB, PA2G4, PABPC1, PARP1, PCNA, PDIA3, PFKP, PFN2, PGAM1, PGAM5, PGD, PGK1, PIN4, PKM, PLK1, PNKP, PNO1, PPIA, PRKDC, PRPF6, PRRC2C, PSIP1, PTBP2, PTBP3, PYCR1, PYCR2, QKI, RACK1, RALY, RANBP2, RBM10, RBM17, RBM26, RBM47, RBMS2, RBMX, RBPMS, RCC2, RECQL, RFC2, RFC4, RPA1, RPA2, RPL10, RPL11, RPL12, RPL22, RPL24, RPL27, RPL30, RPL32, RPL34, RPL5, RPL8, RPLP1, RPS10, RPS15, RPS15A, RPS16, RPS17, RPS18, RPS2, RPS24, RPS25, RPS26, RPS5, RRBP1, RTRAF, SCAF11, SERBP1, SET, SF3B3, SFPQ, SLC7A5, SLIRP, SLTM, SLX9, SMARCA1, SMARCA5, SMC1A, SMN1, SND1, SNRPN, SNW1, SRPRB, SRSF2, SRSF5, SSB, SSBP1, STAU1, STRBP, TAF15, TALDO1, TCEA1, TCP1, TIAL1, TIMM50, TMPO, TOP1, TPI1, TPM3, TRA2A, TRA2B, TRAM1, TRIM25, TRIP12, TSLIG3A, TUFM, U2AF2, UBAP2L, UBB, UGDH, VAPA, VAPB, VCL, VCP, WDR82, XRCC6, XRN2, YBX1, YWHAB, YWHAH, YWHAQ, YWHAZ, ZC3H11A, ZC3H14, ZCCHC8, ZGPAT

Column: 42003_2025_7452_MOESM6_ESM.xlsx-Figure_S2-Unnamed_2
Genes (90): ACADVL, ACLY, ACTBL2, AKR1B10, AKR1C2, ALDH1A1, ALDH3A1, ALDOA, ANXA1, APEX1, ASPH, ATXN2, BCLAF1, CAPRIN1, CCT4, CEBPB, CFL1, CKAP4, CRYZ, CWF19L1, CYCS, DDX3X, DDX6, EEF2, EIF5A, FLNA, G6PD, GEMIN5, GPI, H2AC12, HDLBP, HMGA1, HNRNPK, HNRNPLL, HNRNPM, HSP90AA1, HSPA2, HSPB1, HSPD1, KRT10, LDHA, LDHB, LRRC59, MAP4, MATR3, MDH2, ME2, MYL6, NME1, NME2, NPM1, P4HB, PAK4, PFN1, PFN2, PLK1, PPIA, PRDX1, PTBP3, RAN, RBM14, RCC2, RPA1, RPA2, RPL11, RPL15, RPL22, RPLP0, RPS15A, RPS16, RPS19, RPS2, RPS3, RPS3A, RPS8, RSL1D1, SND1, SRP14, SSB, STRAP, TKT, TMPO, TPI1, TRA2B, TRIM25, UGDH, XRCC6, YBX1, YWHAZ, ZNF207

Column: 42003_2025_7452_MOESM6_ESM.xlsx-Figure_S2-Unnamed_3
Genes (103): ACTG2, ASPH, BASP1, C11orf98, CAPRIN1, CKAP4, CPSF6, CPSF7, DDX3X, DDX5, DDX6, DIMT1, DNAJA3, EEF1A1, EEF1G, EIF2AK2, EIF2S1, EWSR1, FEN1, FUBP1, G6PD, GOT2, GPI, H1-3, H1-5, H4C1, HDLBP, HNRNPD, HNRNPK, HNRNPLL, HSPA5, KHSRP, KNOP1, KPNA2, LDHA, LOC102724594, LRPPRC, LRRC59, LRRC8E, LRRN4, LSM14A, MAP4, MATR3, MDH2, NONO, NOP16, NQO1, NUDT21, PA2G4, PAK4, PCBP1, PCBP2, PDAP1, PGD, PLEC, PLK1, PNO1, POLDIP3, PPIB, PPP1CA, PPP1CB, PRDX1, PRRC2A, PRRC2C, PTBP3, PUF60, RBM39, RBMX, RPL31, RPL36A, RPL36AL, RPL37A, RPS10, RPS20, RPS27, RPS28, RPS29, RPS5, RTCB, RTRAF, SERBP1, SF1, SFPQ, SLC25A3, SLC25A5, SND1, SNW1, SRSF1, SRSF3, SRSF7, SSBP1, STRAP, TAF15, TARDBP, TIAL1, TOP1, TRA2B, TRMT112, TSLIG3A, TUBA1B, U2AF2, UBAP2L, VSIG8
